Source: Rummagene, which extracts columns of genes from supplementary tables. Genes are given as human symbols even where the study used another organism, and not in the table's order.

Genes (22): ACTA2, ACTB, APAF1, BIRC5, CASP9, CCN2, CCND2, CDKN1C, CES3, COL1A1, COL1A2, COL3A1, CTHRC1, FN1, GAPDH, MAP1LC3B, MMP2, MYC, PINK1, PLIN2, PPARG, PRKN
Column: 12931_2026_3753_MOESM1_ESM.docx-4-Gene

Paper: PMC13505081
